Gene lists read by software from the paper's tables and supplementary files (Rummagene). Names were converted to human gene symbols, whatever the organism studied; row order is not kept.

Genes (538): MAP2K3 SLC43A2 IL1RN PLAC8 CD48 PLEKHO1 SLC2A6 C1QA SLC4A7 HSPA1A APLP2 TNFAIP6 SPAG9 PLP2 RAP1B GPNMB CKAP4 CYCS RHOB KYNU NFE2L2 GPRIN3 IQSEC1 IRS2 FRMD4B FKBP1A FAM133B TMEM170B ARL5B CLEC10A PRKCB ADD3 CD36 FOSL2 ATM WTAP MAP4K4 SRGAP1 B3GNT5 AGTPBP1 PDE4B SPINT2 ZFAND5 LILRA2 SMCHD1 VASH1 ADAM28 FOSB RGS1 UBE2R2 MOB3A CAPN2 RAPGEF2 LPAR6 SMAP2 HSPA1B GPCPD1 NFKB2 ARL8B COTL1 SLC40A1 BCL6 RYBP TNFSF10 FBXL5 MRC1 IFI6 BTG2 CCRL2 S100A4 IL6R ACAP2 RIPK2 HLA-DMB MT-ND2 PILRA IL17RA THBS1 HAPSTR1 A2M TXNIP CD55 TREM1 BST1 VNN2 APOE NBPF14 ZFYVE16 SRSF7 KCNE3 HLA-DRB5 CSNK1A1 TAGLN2 PCBP2 RNF149 MAPK6 UBE2J1 AHNAK NR4A2 LILRB2 CCND2 C5AR1 IQGAP1 TASL ASGR1 RILPL2 TMEM14C MGAT1 HAVCR2 OSM STK10 ARL4C ARHGAP26 VPS37B METTL9 CARD16 DST KLF10 ABHD5 BCL2 PTK2B IRAK3 SAMSN1 NFKBIZ GATM SLC16A6 CXCL2 SH3BP5 HLA-DQB2 TLR2 CTSD EPB41L2 ADGRE5 GZF1 ADA2 TMEM123 ZNF267 TCF4 CLEC12A NUP214 TNFSF13B SOCS3 GK S100A12 CLEC7A FYN DAZAP2 MAP3K8 BLVRB ENTPD1 HLA-DQA2 CIITA NADK CD300E C19orf38 MAFB HLA-DQB1 PKIB OTULINL CFLAR DMXL2 ITGAM SKIL MAT2A LGALS2 STX11 CEBPD APOBEC3A SHKBP1 ITGAX OLR1 OTUD1 KLF4 CASP1 EIF1B ZFP36 SH3BGRL3 HLA-DMA SRGN MAFF CST3 GCA PTX3 PPA1 S100A9 AXL STAB1 POU2F2 NUMB EHD1 LILRA5 LCP1 ACSL1 G0S2 ZFP36L2 RAC2 S100A8 NFIL3 HIC1 IL18 PLIN2 SERP1 BHLHE41 GMFG CXCR4 SERPINB1 CSRNP1 ZFP36L1 CALHM6 PECAM1 DENND4A LYZ PTPRC VIM MSN HMGN1 HIVEP1 CCDC69 HLA-DQA1 MIDN IER3 CXCL8 ASAH1 P2RY13 IFNGR1 CDC42EP3 EIF4A3 PLAU CASP4 CTSL HNRNPC TMEM154 BCL2A1 FCER1A UPP1 CD37 SLCO3A1 SLC8A1 FCGR3A CHMP1B PTGS2 EIF1 HLA-DOA VCAN RAB11FIP1 NRGN PNN HERPUD1 IER5 PIM3 NDEL1 RGS10 ZBTB7A FLNA PPIF SESTD1 C9orf72 PNRC1 NOTCH2 PURB MNDA ADAP2 PTPRE PLEK SDCBP TNFAIP2 AZIN1 PLXDC2 NFAM1 YWHAH FCAR CDKN1A SERPINB2 CTNND1 NCOA4 CTSS DENND5A CSF1R LPCAT1 ATP13A3 AZI2 SULF2 TALDO1 HCAR3 RNASET2 GPX4 TKT IL1B PSTPIP1 GAS7 HMGB2 TUT4 MEGF9 ACP3 CRIP1 TET2 S100A10 RPL7 MCEMP1 LCP2 PRDX1 ZC3H12A C3 TSPO NFKB1 CTSB GSN ALOX5AP MYADM FOXO3 XBP1 RIPOR2 CYP1B1 BRI3 RAB27A MSMB HSPB1 CSTB SEC22B DAB2 NLRP3 CPPED1 ANXA1 MT1X FABP5 LTA4H OXSR1 HLA-DPB1 MS4A6A GLIPR2 CAPNS1 SERPINA1 FCGR2B PLBD1 CSTA SOD2 EAF1 LYST BACH1 NAMPT NBPF9 GPSM3 CD52 IRF2BP2 CFD FGD4 SSR1 BAZ1A KLF2 RAB21 FMNL3 AKIRIN2 TNFAIP3 FPR1 PALD1 CSF3R S100A11 HLA-DPA1 HNRNPU EREG FCN1 FAM107B VEGFA PABPC1 DUSP6 GCH1 ETF1 USP53 NBPF19 ZEB2 PPP1R15B SLC25A37 THAP2 THBD CFP SH3BP2 ZNF281 FGR PFDN5 DDX21 EVI2B LFNG PTP4A2 SELENOK ARIH1 RNASE6 LDLR SELL PYGL SPATA13 MTF1 LRRFIP1 MT-ND1 ERN1 NPC2 CRTAP GPR155 CXCL3 ITPR2 PGD HCK LTC4S MEF2A TIMP1 CX3CR1 LGMN JUND FTH1 CCNY CD93 PPP4R3A FCGR2A NCF1 TIPARP CYRIA FTL SEPTIN9 VSIG4 SGK1 UBE2D1 EVI2A AQP9 CD44 SLC11A1 LILRB3 GPR132 C1QB MS4A7 RXRA USP3 LRRK2 MID1IP1 CAST MCL1 CHD1 POLR1F H3-3A MYO1G BIRC3 SIRPB1 TANK OAZ1 IFITM2 CXCL16 ATP2B1 PNPLA8 CKLF S100A6 NUP58 ITPRIP TRAF3IP3 PLAUR MAF HLA-DRA ELOB TREM2 MEF2C MYD88 SLCO2B1 CSF2RA NFKBIA IFI30 AGTRAP ID2 PLD4 C1QC BCL3 ATP1B3 RBP7 CD74 NCF2 NDRG2 ERV3-1 MSR1 BTG1 HEBP2 ANPEP CD63 SLC7A7 YBX3 ZBED11 PPP1R15A LYN STK4 PFKFB3 TYMP RARA USP15 SLC2A3 UBXN11 ELL2 SLC24A4 ITM2B GLRX STXBP2 VMO1 ICAM1 EMP3 HCAR2 CSGALNACT2 TNFRSF1B CEBPB NBN RNF144B FILIP1L GAPT ICAM3 WARS1 VMP1 CD81 KDM6B TM6SF1 FRMD4A SLC39A10 APOC1 MXD1 SLC36A4 JUN MPEG1 ETS2 BASP1 RUNX3 PCBP1 PNISR LST1 EFHD2 MS4A4A DPYD CLEC4E DIAPH1 SULT1A1 IVNS1ABP AP1S2 YWHAZ GPR34 HLA-DRB1 TNIP1 CDA
Column: 262_2024_3633_MOESM4_ESM.xlsx-supplymeary_1-gene

Genes (108): ANGPT1 MEIS2 NTN4 S100A16 VCL ATP2B4 PAQR8 CLU HOXD13 CDC42EP3 FRMD6 OGN KANK2 PALLD FERMT2 ARHGAP23 SPARCL1 PLN EHD2 S100A6 CNTN1 PRKCB ERG EPHA2 CAV1 MCC PLP2 CALD1 PTGIS GATA3 CCDC69 SCARA3 SPOCK3 DPYSL3 ST6GALNAC4 FLNA ITGB4 MXRA7 SERPINB1 RND3 TMEM200B ANO1 HPN PPP1R12B TSPAN18 JAZF1 TGFBR3 NT5E FXYD6 APOBEC3G MSRB3 AKR1B1 MBNL2 DAAM2 MYOF ANXA2 CAV2 TNS1 C1QTNF1 CD40 LMOD1 SPON1 MYLK CCND2 GJA1 PDLIM1 GPRC5B AOX1 EDNRA GNAO1 CLIP3 KCNMA1 UNC5B EFEMP1 PDE5A APOE AHNAK2 CCDC8 FLRT3 MAP1B TCF7L1 SORBS1 PCDH7 AFAP1L2 C7 SYNPO2 PLEKHA2 EFEMP2 ABCG2 CAPG SERPINF1 LPCAT2 CLIC6 CREB3L4 PTGS1 RBPMS IER3 IRAG1 ADCY5 DKK3 SPDEF CHRDL1 NEXN CACNA1D ANO6 DNAJB4 GSTP1 ANXA6
Column: 262_2024_3633_MOESM4_ESM.xlsx-supplymeary_2-features

Paper: PMC10864475
